Paper: PMC10315495
Source: Rummagene, which extracts columns of genes from supplementary tables. Genes are given as human symbols even where the study used another organism, and not in the table's order.

Column: Table_3.DOCX-0-Unnamed_1
Caption: were no differences between groups in expression of the selected genes in the hippocampus (**Supplementary Table S3**)  Click here for additional data file
Genes (56): ALDOC, AQP4, ATXN1, CALB1, CALB2, CASP3, CBLN1, CDH8, CNMD, DNM1, DRD1, DRD2, EEF1A1, EEF1A2, EFNA5, ERBB2, FGF2, GABRA1, GABRA3, GAD1, GAD2, GAP43, GRIA3, GRIA4, HIF1A, HTR2A, IGF1, IGF1R, IGF2, IGF2R, IGFBP3, IRS1, MAG, MBP, MLC1, MOG, NEUROD1, NEUROD2, NRP1, NTRK2, OPALIN, PCLO, PROX1, PVALB, RPH3A, S100B, SEMA6A, SLC12A2, SLC12A5, SLC17A6, SLC17A7, SLC2A3, SV2B, SYN1, TTR, VEGFA

Column: Table_3.DOCX-0-Unnamed_2
Caption: were no differences between groups in expression of the selected genes in the hippocampus (**Supplementary Table S3**)  Click here for additional data file
Genes (52): ALDOC, AQP4, ATXN1, CALB1, CALB2, CASP3, CBLN1, CDH8, CNMD, DNM1, DRD1, DRD2, EEF1A1, EEF1A2, EFNA5, ERBB2, FGF2, GABRA1, GABRA3, GAD1, GAD2, GAP43, GRIA3, GRIA4, HIF1A, IGF1, IGF1R, IGF2, IGF2R, IGFBP3, IRS1, MAG, MBP, MLC1, MOG, NRP1, OPALIN, PCLO, PROX1, PVALB, RPH3A, S100B, SEMA6A, SLC12A2, SLC12A5, SLC17A6, SLC17A7, SLC2A3, SV2B, SYN1, TTR, VEGFA

Column: Table_2.DOCX-0-Gene
Caption: software (National Center for Biotechnology Information, USA) and were validated for efficiency and specificity (**Supplementary Table S2**)  Click here for additional data file
Genes (50): ALDOC, AQP4, ATXN1, CALB1, CALB2, CASP3, CBLN1, CDH8, CNMD, DNM1, DRD1, DRD2, EFNA5, ERBB2, FGF2, GABRA1, GABRA3, GAD1, GAD2, GAP43, GRIA3, GRIA4, HIF1A, HPRT1, HTR2A, IARS1, MAG, MBP, MLC1, MOG, NEUROD1, NEUROD2, NRP1, NTRK2, OPALIN, PCLO, PROX1, PVALB, RPH3A, S100B, SEMA6A, SLC12A2, SLC12A5, SLC17A6, SLC17A7, SLC2A3, SV2B, SYN1, TTR, VEGFA

Column: fnins-17-1205819.pdf-11-BBB
Genes (16): CDH8, CYREN, DCX, GABRA3, GRIA4, HIF1A, HPRT1, IGFBP3, MAG, MBP, MOG, NPPA, OPALIN, S100B, SLC12A2, SLC12A5
